Paper: PMC4368709
Source: Rummagene, which extracts columns of genes from supplementary tables. Genes are given as human symbols even where the study used another organism, and not in the table's order.

Column: pcbi.1004147.s005.xlsx-Sheet1-Gene_Symbol; pcbi.1004147.s002.xlsx-Sheet1-Gene_Symbol; pcbi.1004147.s003.xlsx-Sheet1-Gene_Symbol
Caption: suppressor proteins and oncoproteins, mutations were enriched in the SMDs, as expected (Fig. 6A., **S5 Table**)  Number of mutational hotspots and number of mutated residues in each domain instance for each cancer type.(XLSX)  Click here for additional data file
Genes (94): BLNK, KMT2C, SNPH, MT-CYB, PPP2R1A, H1-4, EPHA6, DDX3X, MYD88, POLE, P2RY8, FBXW7, KIF26B, PTPRQ, CTNNA3, HRAS, ANTXR1, CYFIP2, CDKN2A, NKX3-1, FGFR2, SPOP, FOXO1, MT-ND6, RAC1, PSTPIP2, COLEC11, BRAF, ACSM4, EGFR, KEAP1, PRKCB, FGFR1, CCNF, MT-ND1, HCK, USP25, PIK3CA, VHL, U2AF1, PCDH11Y, CCDC14, CAGE1, ERBB3, TP53, PCDH11X, ALK, KLF4, GNA13, CNTN4, CD74, TENM2, SCYL3, NOTCH1, PBRM1, PRG4, KRAS, SETD2, ADGRL3, NPIPB15, DMBT1, MT1G, CFHR4, TRAF7, IRF4, CDK11A, BTG1, CD6, MBD1, MAST1, FKBP9, AKT1, SMARCA4, SLC16A5, MYC, BCL2, PTEN, PIM1, PTPRD, ITPR3, DGKZ, NTNG1, CD79B, KRT6A, FAT4, MAGI1, PRKACB, CNOT3, SMAD4, CREBBP, RBP1, PLCH2, NRAS, PRPF19

Column: pcbi.1004147.s004.xlsx-Sheet1-Gene_Symbol
Caption: CCDC14 in cancers of the salivary gland, for which only 60 samples were available (**S4 Table**)  List of mutational hotspots in different cancer types.(XLSX)  Click here for additional data file
Genes (67): CYFIP2, DDX3X, FGFR2, ADGRL3, CTNNA3, BCL2, PIM1, CDK11A, FKBP9, KRT6A, TP53, VHL, NTNG1, ERBB3, SLC16A5, SPOP, SCYL3, CD79B, EGFR, PIK3CA, FGFR1, HRAS, FBXW7, PCDH11X, PRPF19, ITPR3, POLE, GNA13, PCDH11Y, DMBT1, RAC1, CD74, FOXO1, U2AF1, CDKN2A, TENM2, CNOT3, BTG1, NPIPB15, ACSM4, CD6, KMT2C, ANTXR1, KLF4, MYD88, CCDC14, CAGE1, PPP2R1A, PSTPIP2, ALK, PTPRD, PRKCB, PTEN, KRAS, MBD1, BRAF, SMARCA4, USP25, SMAD4, AKT1, CCNF, NRAS, MT-ND6, RBP1, KIF26B, MAST1, CREBBP
